Gene lists read by software from the paper's tables and supplementary files (Rummagene). Names were converted to human gene symbols, whatever the organism studied; row order is not kept.

Genes (107): ACTA1, ADSS1, AK2, AMPD1, ANO5, ATP2A1, B3GALNT2, BAG3, BIN1, CAPN3, CAV3, CAVIN1, CFL2, CHAT, CHRNA1, CHRNB1, CHRND, CHRNE, CLCN1, CNBP, COL12A1, COL6A1, COL6A2, COL6A3, COLQ, CRPPA, CRYAB, DAB2, DAG1, DES, DMD, DMPK, DNAJB6, DNM2, DOK7, DPM3, DYSF, EMD, FHL1, FKRP, FKTN, FLNC, GAA, GMPPB, GNE, GOSR2, HNRNPA1, HNRNPDL, HSPG2, IGHMBP2, ITGA7, KLHL9, LAMA2, LARGE1, LDB3, LIMS2, LMNA, LYST, MATR3, MRE11, MTM1, MTMR14, MUSK, MYH2, MYH7, MYOT, NBN, NEB, PABPN1, PLEC, PNPLA2, POGLUT1, POMGNT1, POMK, POMT1, POMT2, POPDC1, PRF1, PRKDC, PYGM, RAPSN, RNF123, RYR1, SCN4A, SELENON, SGCA, SGCB, SGCD, SGCE, SGCG, SIL1, SMCHD1, SYNE1, SYNE2, TCAP, TIA1, TNNT1, TNPO3, TOR1AIP1, TPM2, TPM3, TRAPPC11, TRIM32, TTN, TYK2, VCP, WHR1
Column: ACN3-10-2092-s001.docx-0-Gene_Name
Caption: shared amongst all iterations. The genes included in the panels are listed in Table **S1**  Table S1  Click here for additional data file

Genes (31): ACTA1, ANO5, CAPN3, CHRNA1, CHRNB1, CHRNE, CLCN1, COL12A1, COL6A1, COL6A2, COL6A3, CRYAB, DES, DNAJB6, DNM2, FLNC, LDB3, LMNA, MYH2, MYH7, MYOT, RYR1, SCN4A, SELENON, SMCHD1, SYNE1, TCAP, TIA1, TPM3, TTN, VCP
Column: ACN3-10-2092-s001.docx-2-Gene
Caption: shared amongst all iterations. The genes included in the panels are listed in Table **S1**  Table S1  Click here for additional data file

Genes (38): AMPD1, ANO5, ATP2A1, CAPN3, CHRNE, CLCN1, COL6A1, COL6A2, COL6A3, COLQ, DNM2, DOK7, DYSF, FKRP, FKTN, GMPPB, GNE, ITGA7, LAMA2, MYH2, NEB, PLEC, PNPLA2, POGLUT1, POMT1, POMT2, POPDC1, PYGM, RAPSN, RYR1, SCN4A, SELENON, SGCA, SGCB, SGCG, SYNE1, TRIM32, TTN
Column: ACN3-10-2092-s001.docx-3-Gene
Caption: shared amongst all iterations. The genes included in the panels are listed in Table **S1**  Table S1  Click here for additional data file

Genes (14): ANO5, CAPN3, CLCN1, COL6A1, DMD, DYSF, FLNC, GAA, LDB3, PABPN1, RYR1, SCN4A, TTN, VCP
Column: ACN3-10-2092-s001.docx-6-Gene_1
Caption: shared amongst all iterations. The genes included in the panels are listed in Table **S1**  Table S1  Click here for additional data file

Genes (11): ANO5, CLCN1, GAA, LMNA, LYST, NEB, PABPN1, RYR1, SELENON, SYNE1, TTN
Column: ACN3-10-2092-s001.docx-6-Gene_2
Caption: shared amongst all iterations. The genes included in the panels are listed in Table **S1**  Table S1  Click here for additional data file

Paper: PMC10647006
